Gene lists read by software from the paper's tables and supplementary files (Rummagene). Names were converted to human gene symbols, whatever the organism studied; row order is not kept.

Genes (6): CLIC1, BAG6, PRB3, GPANK1, MSH5, C6orf47
Column: CIN2020-8871605.nxml--Gesture; CIN2020-8871605.nxml--Unnamed_0
Caption: to describe the gestures and analyze the recognition rate of the HMM-BPNN method again. **Table 6**  Recognition rate of the HMM-BPNN-based method of the algorithm testingG1G2G3G4G5G6G7G8

Paper: PMC7499330
